Paper: PMC9886283 (part 74 of 238)
Gene lists read by software from the paper's tables and supplementary files (Rummagene). Names were converted to human gene symbols, whatever the organism studied; row order is not kept.

Column: Table1.XLSX-target_module_dn_symbol-Unnamed_11
Caption: Click here for additional data file
Genes (1920): AAK1 AARS1 AASDHPPT ABCA3 ABCA6 ABCE1 ABCF2 ABCF3 ABHD14A ABHD17A ABL1 ACADSB ACADVL ACAN ACAT2 ACLY ACO1 ACOT9 ACP3 ACSM5 ACTB ACTC1 ACTL6A ACTN1 ACTR2 ACYP2 ADA2 ADAM9 ADAMTS1 ADAMTS6 ADAMTSL2 ADAMTSL3 ADARB2 ADCY1 ADCY8 ADGRG1 ADH5 ADI1 ADM ADNP ADO ADSS2 AFF4 AFG3L2 AGO2 AGPAT2 AGT AHCYL1 AJAP1 AK2 AK4 AKAP6 AKAP9 AKR1A1 AKR1C2 AKR7A2 AKR7A3 AKT1 ALAS1 ALCAM ALDH1B1 ALDH3A2 ALDH7A1 AMD1 AMDHD2 AMIGO2 AMPD2 ANAPC2 ANKLE2 ANKMY2 ANKRA2 ANKZF1 ANO10 ANP32B ANP32E ANXA2 ANXA4 ANXA5 ANXA7 AP1G2 AP3B1 AP3B2 AP5Z1 APEX1 APIP APOL6 APP AQP7 ARAP1 ARFGAP1 ARFIP2 ARHGAP1 ARHGAP17 ARHGDIB ARHGEF11 ARHGEF2 ARID4A ARL2 ARL3 ARL6IP1 ARL6IP4 ARNT2 ARPC1A ARPC4 ARPP19 ARRB1 ARSA ARSD ASAP2 ASCC3 ASF1B ASMTL ASPH ASPM ASS1 ATF1 ATF3 ATF5 ATF6 ATF6B ATG9A ATMIN ATN1 ATOSB ATP11B ATP13A2 ATP1B1 ATP2B2 ATP2B4 ATP5F1D ATP5F1E ATP5MC2 ATP5ME ATP6AP2 ATP6V0B ATP6V0D1 ATP6V1C1 ATP6V1D ATP6V1E1 ATPAF2 ATR ATRX ATXN7L3B AURKA AURKB AXL B3GALT2 B3GALT4 B3GNT3 B4GALT6 B4GAT1 BABAM1 BACE2 BAD BAG3 BAK1 BASP1 BAX BAZ1A BBLN BCAM BCAR3 BCL10 BCL2L10 BCL7B BCS1L BDH1 BEAN1 BECN1 BEND5 BEX4 BGN BIRC5 BLCAP BLM BLMH BLVRA BNC1 BNIP3 BNIP3L BPGM BRCA1 BRCC3 BRSK2 BTG2 BUB1 BUB1B BUD31 BYSL C10orf95 C11orf24 C11orf68 C17orf75 C1QBP C1QTNF1 C1orf159 C1orf21 C2CD5 C3 CA11 CAB39 CACFD1 CACNA1C CACNB3 CALML3 CALU CALY CAMK2N1 CAMSAP2 CANT1 CAPG CAPN2 CAPN5 CAPNS1 CASC3 CASP5 CASP7 CASS4 CAST CAV1 CBFB CBLB CBR1 CBX1 CBX3 CBX5 CCDC28A CCDC28B CCDC51 CCDC68 CCDC86 CCDC92 CCDC93 CCL16 CCL4 CCN4 CCNA2 CCNB2 CCND1 CCNF CCNL1 CCNT1 CCNT2 CCPG1 CCR2 CCT7 CD151 CD1A CD1E CD22 CD248 CD2AP CD40 CD52 CD59 CD79A CD84 CD93 CDC123 CDC20 CDC25A CDC25B CDC25C CDC37 CDC37L1 CDC42EP3 CDC45 CDC6 CDCA8 CDH11 CDH13 CDH15 CDH16 CDH2 CDK1 CDK19 CDK2 CDK2AP1 CDK4 CDK5R2 CDK5RAP3 CDK7 CDKN1A CDKN1B CDKN3 CDR2L CEBPB CELSR1 CEMIP2 CENPA CENPN CENPQ CEP135 CEP15 CFB CGGBP1 CHAC1 CHAF1B CHEK2 CHERP CHM CHML CHMP1B CHMP4A CHMP6 CHPT1 CHRD CHST8 CIAO3 CIAPIN1 CIDEA CIRBP CIRSR CIT CKAP2 CKAP4 CKAP5 CKB CKS2 CLASP2 CLCN6 CLEC2B CLEC2D CLIC2 CLIC4 CLN8 CLP1 CLSTN1 CLTA CLTB CLTC CLTCL1 CNDP2 CNIH1 CNOT7 CNP CNTN1 CNTN2 COA3 COASY COG2 COG4 COL16A1 COL8A1 COL9A2 COMMD10 COMMD4 COPB2 COPE COPG1 COPS6 COPS7A COPZ2 CORO1A CORO2A CORT COTL1 COX10 COX16 COX17 COX7A2 COX7B COX7C COX8A COXFA4 CPE CPLANE1 CPNE1 CPNE3 CPNE7 CPT1A CPTP CRABP2 CREB3L2 CREG1 CRELD2 CREM CRIM1 CRK CRMP1 CROCC CRY2 CRYL1 CRYZ CSE1L CSF1 CSF2RB CSK CSPP1 CSRNP2 CSRP1 CTDSPL CTNNAL1 CTNNBIP1 CTNND1 CTNS CTPS1 CTSD CTSL CTSS CUEDC1 CUEDC2 CUL7 CXADR CXCL9 CXCR3 CXCR4 CYB5R3 CYBRD1 CYCS CYP2D6 CYP51A1 CYREN CYRIB CYTH1 CYTH2 DAB2 DAG1 DAPP1 DARS2 DCAF11 DCK DCLK2 DCTD DCTN1 DCX DDHD2 DDX11 DDX23 DDX3X DDX42 DDX50 DECR1 DEK DENND1A DENND1B DENND6B DENR DEPDC5 DET1 DFFA DFFB DGAT1 DGCR2 DGKA DHRS7B DHX34 DHX57 DIPK1A DIRAS2 DIXDC1 DLD DLG1 DLGAP5 DLK1 DLX5 DMAC2 DNAJA3 DNAJB1 DNAJB5 DNAJB9 DNAJC11 DNAJC17 DNAJC24 DNAJC28 DNAJC8 DNASE1 DNM1 DNM1L DNMT1 DNMT3A DOC2A DOHH DOLK DOP1B DPF2 DPH2 DPM3 DPYSL2 DRAM1 DRAP1 DRC11 DSG2 DTL DTNB DTX3 DUSP11 DUSP3 DUT DVL2 DVL3 DYNC2I1 DYNC2LI1 DYNLT1 DYNLT3 E2F1 E2F4 E2F8 E4F1 EBI3 EBNA1BP2 EBP ECD ECE1 ECH1 ECPAS EDN3 EDNRA EED EEF1A2 EEF1B2 EEF1D EFCAB11 EFCAB14 EGR2 EIF1 EIF2AK1 EIF2D EIF2S2 EIF3B EIF4B EIF4EBP1 EIF4ENIF1 EIF5 EIPR1 ELAVL1 ELOVL6 ELP5 EMC7 EMC8 EML2 EML4 EMP2 ENOPH1 ENTPD4 ENTREP2 ENTREP3 EOLA2 EPAS1 EPB41L2 EPHA5 EPHB3 EPN2 EPN3 EPRS1 ERBB4 ERCC1 ERCC2 ERCC5 ERCC8 ERG28 ERGIC3 ERN1 ERO1A ERO1B ETFB ETFDH ETV6 EXOC5 EXOSC8 EXOSC9 EXT1 EXTL1 EYA3 EZH2 FAAH FABP5 FADS2 FAM110B FAM13A FAM162A FAM163A FAM20B FAM216A FAM3C FANCA FAT1 FBXO21 FBXO42 FBXO5 FBXO7 FCER1G FCGR2B FCHSD2 FDFT1 FDXR FEN1 FEZF2 FGD6 FGF5 FGF9 FGL2 FHL1 FHL2 FIS1 FKBP3 FKBP4 FKBP5 FKBPL FLT1 FMOD FN1 FOLR3 FOSB FOSL1 FOXA1 FOXD2 FOXE1 FOXI1 FOXJ2 FOXM1 FOXO4 FPR2 FPR3 FRG1 FRS2 FRY FUT1 FXN FXYD6 FZD1 FZD9 G3BP1 GAA GABARAPL1 GABBR1 GABPB1 GABRA2 GAD2 GADD45A GADD45B GAK GAL3ST4 GALC GALE GALNT7 GAMT GART GAS6 GATAD2A GATD3 GBP1 GCFC2 GCH1 GCNT1 GDAP2 GDF15 GDI1 GDI2 GEMIN4 GET1 GFPT1 GFUS GGT5 GINS2 GINS4 GJA1 GJA5 GJB3 GLB1 GLCE GLOD4 GLUL GMDS GMFB GNA11 GNAI2 GNAS GNB5 GNG12 GNLY GNPDA1 GOLGA3 GOLGA7 GOLT1B GOT1 GPALPP1 GPATCH2L GPI GPR19 GPRASP3 GPRIN2 GRB7 GRIA4 GRN GSTZ1 GTF2A2 GTF2F1 GTPBP1 GTPBP8 GTSE1 H2AC8 H2AJ H2BC11 H2BC21 H2BC5 H3-3B HACD3 HACL2 HADH HAT1 HAUS4 HBP1 HCN2 HDAC1 HDAC2 HDAC5 HEATR3 HES2 HHEX HIC1 HIF3A HIGD2A HINFP HIPK1 HIRA HJURP HK1 HLA-DOB HMG20B HMGCL HMGCR HMGCS1 HMMR HMOX1 HNRNPA0 HNRNPA1 HNRNPF HOOK2 HOXA2 HOXA5 HOXB3 HOXB5 HPCA HPR HPRT1 HPS4 HPSE HS2ST1 HSD17B10 HSD17B8 HSF1 HSF2 HSP90AA1 HSPA13 HSPA14 HSPA4 HSPA8 HSPB1 HSPB8 HSPD1 HTATIP2 HTATSF1 HTR1E HYAL3 HYI IARS2 ICAM3 ICAM5 ICMT IDH3A IDI1 IDUA IER5 IFNAR1 IFRD2 IGF1 IGF2R IGFBP3 IL10RA IL12RB2 IL13RA1 IL32 IL36R IL4R ILK ILRUN IMPDH1 IMPDH2 ING4 INPP1 INSIG1 INTS15 INVS IPO13 IPO5 IPO7 IQCK IQGAP2 IRF6 IST1 ITFG1 ITGAE ITGB1 ITGB1BP1 ITGB1BP2 ITGB5 ITPR3 IVD JADE2 JAG1 JAK2 JCAD JMJD4 JMJD6 JPT1 KALRN KANK3 KARS1 KAT2A KATNIP KAZN KBTBD4 KCNB1 KCND1 KCNIP2 KCNJ3 KCNK3 KCNMB4 KCNN3 KCNV1 KCTD13 KCTD17 KCTD20 KCTD3 KCTD5 KCTD9 KDELR2 KDM1A KDM2A KDM3A KDM5C KDM6A KEAP1 KHDC4 KHDRBS3 KHK KIAA0232 KIF11 KIF13B KIF18B KIF20A KIF21B KIF23 KIF2C KIF4A KIFBP KIFC1 KITLG KLF11 KLF13 KLF7 KLHDC2 KLHL23 KLK12 KLRB1 KLRF1 KLRG1 KMO KNOP1 KPNA2 KPNA5 KPNA6 KRCC1 KRT23 KRT6A KRT8 KTN1 L1CAM LAG3 LAMB2 LAMB4 LARS2 LBR LCK LDHB LDLR LGALS4 LHCGR LIG1 LILRB3 LIMA1 LIN7C LIPA LLGL1 LMAN1 LMNB1 LMNB2 LMO3 LOX LOXL2 LPAR6 LPCAT4 LPGAT1 LPP LRBA LRCH3 LRIG2 LRP1 LRP10 LRP2BP LRP8 LRPAP1 LRRC14 LRRC40 LRRC41 LRRC59 LSM3 LSM4 LSM5 LSM6 LY96 LYPLA1 LYPLA2 LYVE1 LZTS1 LZTS3 MACF1 MAD2L1 MAGEF1 MAGEL2 MAK16 MAN2A1 MAN2B1 MANBA MAOA MAP1B MAP1S MAP2K1 MAP2K3 MAP2K5 MAP3K3 MAP3K7 MAP3K7CL MAP4K4 MAP7D1 MAPK1 MAPK1IP1L MAPK3 MAPKAPK2 MAPKBP1 MAPRE3 MARK1 MARK2 MAST2 MAT2A MAX MAZ MBNL1 MBOAT7 MBTPS1 MC4R MCAM MCF2 MCM2 MCM3 MCM5 MCM9 MCOLN3 MCRS1 MCTS1 MCUB ME1 ME2 MED12 MED13L MED25 MED6 MED9 MEF2D MEGF6 MEIS1 MEIS2 MEST METAP1 METTL1 MFAP3L MFN2 MGAT1 MGLL MICAL1 MICAL3 MICALL2 MID2 MIER2 MIF MILR1 MINDY1 MIS18A MKI67 MKNK1 MLEC MLF2 MLH3 MLLT11 MMP15 MMP2 MMP28 MNAT1 MORF4L1 MOSPD1 MOSPD2 MPDZ MPHOSPH10 MPHOSPH6 MPST MPZL1 MRPL12 MRPL18 MRPL19 MRPL35 MRPL49 MRPS16 MRPS2 MRPS30 MRPS33 MRPS35 MRPS7 MSH2 MSH6 MSMO1 MT2A MTFR1 MTHFD1 MTHFD2 MTIF2 MTOR MTRR MUS81 MVP MX1 MXI1 MYBL2 MYBPH MYCBP N4BP2L2 N4BP3 NAAA NACAD NAE1 NAGLU NAIP NAT10 NAXD NBAS NCAN NCAPD2 NCAPH2 NCDN NCLN NCOA3 NCOR2 NCR3 NDNF NDUFA1 NDUFA9 NDUFB1 NDUFB3 NDUFB6 NDUFS2 NDUFS8 NDUFV1 NECAB3 NEDD9 NEK11 NELFE NEMP1 NENF NEO1 NET1 NETO2 NEU3 NF2 NFE2L2 NFIL3 NHERF1 NIPA2 NIPSNAP1 NIT1 NKIRAS2 NKTR NLE1 NLRP1 NLRP2 NME4 NME7 NNMT NOL8 NOLC1 NOP56 NPC2 NPEPL1 NPM3 NPTN NPTX2 NR1H3 NR2F6 NR5A2 NRCAM NRDC NRF1 NRIP1 NRXN3 NSD3 NSG1 NT5DC2 NT5M NTAN1 NTAQ1 NTF3 NUCB2 NUCKS1 NUDCD3 NUDT1 NUDT2 NUP153 NUP188 NUP50 NUP62 NUP85 NUP88 NUP93 NUP98 NUSAP1 NVL NXPH3 OGDHL OGN OIP5 OLIG2 OMG OPCML OPLAH ORC6 ORMDL2 OSBPL10 OSGEPL1 OSGIN1 OSTF1 OTUB2 OVOL1 OXA1L OXSM OXSR1 P2RX1 P2RY14 P3H2 P4HA2 PACS2 PAF1 PAICS PAK3 PAK4 PAPOLG PAPSS1 PAPSS2 PARD6A PARP1 PARP2 PARP3 PARP8 PBK PBX3 PCBD1 PCCB PCGF2 PCK2 PCLAF PCM1 PCMT1 PCNA PCNP PCSK1N PCSK2 PDE1B PDE1C PDE2A PDE4A PDE5A PDE6B PDGFA PDGFRA PDIA4 PDK3 PDPN PDPR PDS5B PEG10 PER1 PEX19 PFAS PFKL PFN1 PGAM1 PGAP2 PGBD5 PGM1 PGM3 PGRMC1 PHB1 PHGDH PHKB PHLDA2 PHYH PI4K2A PI4KB PIAS2 PIGB PIGK PIK3C2A PIK3C3 PIK3CA PIK3R3 PIK3R5 PILRA PIN1 PIP4K2B PIP5K1A PIP5K1C PKD2 PKIG PLA1A PLA2G15 PLA2G4A PLAU PLCB2 PLCXD1 PLEK PLEKHA5 PLEKHA6 PLEKHG6 PLEKHH3 PLEKHJ1 PLEKHM1 PLIN2 PLK1 PLK4 PLOD3 PLPBP PLSCR1 PLTP PLVAP PLXNB3 PLXNC1 PMAIP1 PMM2 PMPCB PMS1 PMVK PNMA8A PNO1 PNP POGLUT1 POGLUT2 POLB POLD1 POLE2 POLR1D POLR2I POLR2K POLR2L POM121 POP4 POPDC2 POPDC3 PPFIBP1 PPIE PPIP5K1 PPME1 PPP1R12A PPP1R17 PPP1R1A PPP1R2 PPP1R37 PPP1R3A PPP1R8 PPP2CB PPP2R3A PPP2R3B PPP2R3C PPP2R5A PPP2R5B PPP2R5E PRAF2 PRAMEF10 PRC1 PRCP PRDX1 PRDX3 PRDX6 PREP PRIM2 PRKACA PRKAG1 PRKAR2A PRKCG PRKCSH PRKDC PRMT5 PRNP PROS1 PRPF4 PRPS2 PRPSAP1 PRPSAP2 PRR7 PRSS16 PRSS23 PRUNE2 PSEN2 PSG2 PSIP1 PSMA7 PSMB10 PSMB8 PSMC1 PSMD10 PSMD11 PSMD2 PSMD4 PSMD9 PSME1 PSME2 PSME3 PSME3IP1 PSMG1 PSMG2 PSRC1 PTBP1 PTBP2 PTCD1 PTCD3 PTCH1 PTGER4 PTGES3 PTGS1 PTMA PTP4A2 PTP4A3 PTPN1 PTPN12 PTPN18 PTPN9 PTPRCAP PTPRF PTPRK PTTG1 PUF60 PUM2 PUS7L PWP1 PXMP2 PXN PYCR1 PYGL QTGAL QTRT1 R3HCC1L R3HDM1 RAB11FIP5 RAB3GAP1 RAB4A RAB5IF RAB6A RAC1 RAD9A RAE1 RAI14 RALYL RAMP2 RAN RAP1GAP RAP2C RARRES2 RB1 RB1CC1 RBFOX1 RBM10 RBM15B RBM26 RBM3 RBM34 RBM42 RCAN2 RCBTB2 REC8 RECQL4 REEP5 REL RENBP REPIN1 RER1 RETREG3 RFC2 RFK RFPL2 RFTN1 RFX5 RGCC RGS17 RHBDL1 RHEB RHOA RHOT2 RIMS2 RIN3 RIPK4 RITA1 RLIG1 RNASEH1 RNASEH2A RND3 RNF114 RNF121 RNF19A RNF19B RNF34 RNF4 RNMT RNPS1 RPA1 RPIA RPL15 RPL26L1 RPL30 RPL31 RPL32 RPL36 RPL37A RPL5 RPLP2 RPN1 RPS12 RPS13 RPS15A RPS25 RPS27A RPS27L RPS3A RPS4Y1 RRAGB RRAGD RRAS RRM1 RRM2 RRP1B RSAD1 RSF1 RTN2 RUVBL1 RUVBL2 RXYLT1 S100A13 S100A4 S100A6 SAC3D1 SACM1L SAXO6 SCAF8 SCAND1 SCARB1 SCD SCG5 SCGB1D2 SCGN SCN1B SCN8A SCNN1D SCP2 SCRN1 SCUBE2 SCYL2 SDC1 SDF4 SDHB SEC13 SEC24C SEC61A1 SEL1L SEL1L3 SELENBP1 SELENOW SEMA3A SERINC5 SERPINB13 SERPINB7 SERPINF1 SERPINI1 SERTAD3 SETDB1 SF3A1 SF3B3 SF3B5 SFMBT1 SFN SGCA SGCB SH2D1A SH3BGR SH3BP2 SHB SHFL SHOX2 SHTN1 SIGLEC7 SIGMAR1 SIK3 SIRT2 SKIC3 SKP1 SKP2 SLC11A2 SLC12A9 SLC15A1 SLC15A3 SLC19A1 SLC1A5 SLC25A10 SLC25A13 SLC25A22 SLC25A28 SLC25A46 SLC25A5 SLC25A6 SLC27A5 SLC2A4RG SLC2A6 SLC2A8 SLC35B1 SLC35F6 SLC36A1 SLC37A4 SLC38A1 SLC3A2 SLC44A1 SLC49A3 SLC4A3 SLC5A1 SLC5A6 SLC6A9 SLC7A1 SLC7A4 SLC7A5 SLC8A1 SLC9D1 SLCO3A1 SLIRP SLIT1 SMAD4 SMARCA4 SMARCC1 SMARCD2 SMARCE1 SMC3 SMC4 SMNDC1 SMOX SMS SNAI2 SNCAIP SNRK SNRNP200 SNRNP25 SNRPA1 SNRPB SNRPC SNRPD1 SNRPF SNX4 SNX6 SORBS3 SOX13 SOX18 SOX3 SOX4 SOX5 SP4 SPAG5 SPAG6 SPCS3 SPDEF SPDL1 SPHK2 SPINT1 SPON2 SPR SPRED2 SPRY2 SPSB1 SPTBN4 SPTLC2 SQSTM1 SREK1 SRGAP3 SRI SRPK2 SRPRB SRSF3 SRSF7 SSBP1 SSR1 SSRP1 SSX7 ST8SIA4 STAG3 STAM2 STAMBP STAP1 STARD7 STIM1 STK25 STMN1 STMN4 STOML2 STUB1 STX4 SUCLG2 SUGCT SUGP1 SUMO3 SUPT16H SUPV3L1 SUSD4 SUSD5 SUV39H1 SUZ12 SV2B SYNCRIP SYNE1 SYNGR1 SYNGR2 SYP SYPL1 SYT5 SZRD1 TACC3 TAF1A TAF5 TAF9 TAPBPL TARDBP TAS2R16 TATDN2 TBC1D16 TBC1D4 TBC1D9B TBP TBX6 TCEA2 TCEAL2 TCERG1 TCF7 TCF7L1 TCN2 TCP11L1 TDG TDP2 TEFM TEK TENT4A TEP1 TERF2IP TES TESK1 TEX10 TEX14 TFAP2A TFDP1 TFIP11 TFPI2 TGFBRAP1 THAP11 THRA THTPA TIA1 TIAL1 TIMELESS TIMM17B TIMM44 TIMM9 TIMP1 TIPARP TIPIN TJAP1 TJP3 TK1 TLCD3A TLE1 TLK2 TLN1 TM9SF2 TMCO1 TMED10 TMED3 TMEM106C TMEM109 TMEM14A TMEM151B TMEM158 TMEM160 TMEM176B TMEM185B TMEM187 TMEM208 TMEM223 TMEM35A TMEM38B TMEM39A TMEM50A TMEM53 TMEM97 TMSB10 TMX1 TNFRSF17 TNFRSF21 TNFSF12 TNIP1 TNMD TNNT1 TNS3 TNXB TOMM34 TOMM70 TOP2A TOPBP1 TOR1A TP53 TP53BP1 TP53BP2 TPGS2 TPI1 TPM1 TPM4 TPPP TPSAB1 TPX2 TRAF1 TRAF2 TRAF3IP2 TRAF3IP3 TRAK2 TRAM1 TRANK1 TRAP1 TRAPPC13 TRAPPC14 TRAPPC3 TRIB1 TRIB3 TRIM13 TRIM2 TRIM23 TRIM28 TRIM32 TRIM5 TRIP11 TRIP13 TRIP4 TRMT1L TRMT2A TRNAU1AP TRO TROAP TRPM1 TRPV4 TSC2 TSC22D2 TSC22D3 TSHZ2 TSKU TSNAX TSNAXIP1 TSPAN3 TSPAN31 TSPAN4 TSPAN6 TSR2 TTC23 TTC31 TTC33 TTI1 TTK TTLL3 TUBA1A TUBB2B TUBB6 TUBG1 TUSC2 TWF2 TXLNA TXNDC15 TXNDC9 TXNRD1 TYMP TYMS U2SURP UAP1 UBAP1 UBE2A UBE2C UBE2D3 UBE2L6 UBE2N UBE2S UBE3B UBE3C UBL3 UBP1 UBXN2B UBXN4 UCHL5 UGCG UGDH UGGT1 UNC13B UNG UQCR10 UQCRB URM1 USP1 USP12 USP2 USP21 USP22 USP27X USP48 USP6NL USP7 UTP25 VAMP5 VAMP7 VAPB VARS1 VAT1 VDAC1 VEGFA VEZF1 VGLL4 VIM VPS26A VPS52 VPS54 VPS9D1 VWA8 WAC WASHC4 WASHC5 WDR1 WDR11 WDR26 WDR3 WDR43 WDR44 WDR45 WDR59 WDTC1 WHRN WIPF2 WNK1 WNT5B WWC2 XBP1 XPNPEP3 YBX3 YIPF2 YIPF3 YIPF5 YJU2B YKT6 YME1L1 YPEL5 YTHDF2 ZBTB10 ZBTB3 ZBTB38 ZC3H11A ZC3H12A ZC3H13 ZC3H3 ZCWPW1 ZDHHC14 ZDHHC6 ZFHX3 ZFP36 ZFP36L1 ZFPM2 ZKSCAN8 ZMAT5 ZMIZ2 ZMPSTE24 ZMYM2 ZNF112 ZNF12 ZNF132 ZNF133 ZNF14 ZNF148 ZNF207 ZNF219 ZNF22 ZNF222 ZNF250 ZNF33B ZNF354A ZNF395 ZNF423 ZNF451 ZNF510 ZNF580 ZNF593 ZNF669 ZNF675 ZNF7 ZNF74 ZNF75D ZNF804A ZNF821 ZNHIT3 ZSCAN9 ZWINT

Column: Table1.XLSX-target_module_dn_symbol-Unnamed_12
Caption: Click here for additional data file
Genes (1923): A2M AARS1 AATF ABCB1 ABCF3 ABHD14A ABITRAM ABL1 ABT1 ACAT2 ACBD3 ACBD4 ACD ACKR3 ACLY ACOT9 ACSBG1 ACSL3 ACTB ACTN1 ACTR1B ACVR1 ADAM10 ADAM17 ADAM9 ADAMTS1 ADCY6 ADCY8 ADD2 ADD3 ADGRA3 ADGRE5 ADH5 ADI1 ADO ADTRP AFF4 AFG3L2 AGO2 AK1 AKAP12 AKR1B1 AKR1B10 AKR7A2 AKT1 ALAS1 ALDH18A1 ALDH1B1 ALDH7A1 ALDOA ALDOB ALDOC ALOXE3 ALPK1 AMD1 AMDHD2 AMZ2 ANAPC5 ANKMY2 ANKRD2 ANKRD26 ANKRD28 ANKRD46 ANO10 ANP32B ANXA7 AP1B1 AP3D1 APEX1 APLP2 APOO APPBP2 AQP1 ARF1 ARF5 ARFIP2 ARG2 ARHGAP1 ARHGAP45 ARHGEF10L ARHGEF12 ARHGEF2 ARID1A ARID3B ARID4B ARID5A ARIH2 ARL2 ARL4C ARL6IP1 ARMCX5 ARNT2 ARPC1B ARPC3 ARPC5 ARPP19 ARSA ARSF ASB9 ASCC1 ASCC3 ASF1B ASH2L ASNSD1 ASPA ASPH ASPHD1 ASPM ASS1 ATF1 ATF4 ATF5 ATF6 ATF6B ATG9A ATMIN ATOSB ATP11A ATP1B1 ATP5F1C ATP5F1E ATP5MC2 ATP5MG ATP5PB ATP6AP1 ATP6V0A2 ATP6V0B ATP6V0E1 ATP6V1D ATP6V1E1 ATP7A ATXN2L AURKA AVPR1A AZGP1 AZIN1 B3GNT3 B4GAT1 BACE1 BACE2 BACH1 BANF1 BASP1 BAX BCKDK BCL2L14 BCL2L2 BCL7B BCL9 BCOR BDH1 BECN1 BICD1 BID BIK BIN1 BIN2 BIRC5 BLCAP BLMH BLTP2 BNIP3L BPHL BRCC3 BRD1 BRD3 BRINP2 BRIP1 BRIX1 BRWD1 BSDC1 BTBD8 BUB1 BUB1B BYSL BZW1 C11orf68 C14orf93 C1QTNF1 C1orf54 C2CD5 C3orf18 C5orf15 C6 CA11 CA14 CA5B CA6 CAB39 CAB39L CACNA1C CACNA1I CACNA2D1 CADPS2 CALU CAMK1D CAMK4 CAMLG CAMSAP2 CANT1 CAPN15 CARS1 CASC3 CASP10 CAST CAT CBFA2T3 CBLC CBX5 CBX7 CCDC85B CCDC86 CCDC88C CCDC90B CCL11 CCL23 CCNA2 CCNB1 CCNB1IP1 CCNB2 CCND1 CCND3 CCNF CCNG2 CCNH CCNI CCNT2 CCR5 CCSER2 CCT2 CCT4 CCT7 CD164 CD226 CD302 CD320 CD40 CD44 CD58 CD68 CDC123 CDC20 CDC23 CDC25A CDC25B CDC34 CDC42BPA CDC45 CDC6 CDC7 CDCA3 CDCA4 CDCA8 CDH13 CDH15 CDH6 CDHR1 CDIP1 CDK1 CDK4 CDK7 CDKL3 CDKN3 CDO1 CDR2 CEBPB CEMIP2 CENPF CENPT CENPU CEP112 CEP131 CEP162 CEP55 CEP72 CEP85 CES2 CETP CFAP20 CFAP44 CFD CHD5 CHD7 CHD9 CHEK1 CHEK2 CHERP CHI3L1 CHIC2 CHMP1A CHMP4A CHMP6 CHPT1 CHRDL1 CHST10 CIC CIRBP CIRSR CISH CKAP5 CKB CLCN7 CLDN8 CLEC10A CLEC5A CLIC1 CLIC4 CLIP2 CLIP3 CLK2 CLP1 CLSTN1 CLTA CLTB CLTC CLTCL1 CLU CLUH CMKLR1 CMTR1 CNDP2 CNGA1 CNIH1 CNKSR1 CNNM4 CNOT1 CNR2 CNTNAP1 COASY COG2 COG7 COL4A1 COL7A1 COL8A2 COL9A1 COLGALT1 COLQ COMMD4 COMMD9 COPB2 COPS2 COQ6 COTL1 COX11 COX5B COX7A1 COX8A COXFA4 CPD CPE CPNE3 CPNE7 CPTP CRABP2 CRB1 CREB1 CRK CRLF1 CRLF3 CROCC CRTAP CRTC1 CRYZ CSE1L CSGALNACT1 CSK CSNK1A1 CSPG4 CSPP1 CSRNP2 CSRNP3 CSRP1 CST3 CSTF2T CTNNA2 CTNNAL1 CTNND1 CTNND2 CTNS CTR9 CTSD CTSF CWC25 CXADR CXCL1 CXCL9 CYB5R1 CYB5R2 CYCS CYP26B1 CYP4F11 CYP51A1 CYTH2 CYTH4 DAG1 DAGLA DALRD3 DAPP1 DAZAP2 DBF4 DBT DCHS1 DCK DCTD DCTN3 DDIT4 DDX11 DDX23 DDX46 DDX47 DDX49 DDX50 DEDD DEK DENND4B DEPP1 DFFA DGCR8 DGUOK DHCR24 DHCR7 DHX38 DHX8 DHX9 DIAPH2 DIMT1 DIPK1A DIPK2B DIS3 DLD DLG4 DLGAP5 DNAH17 DNAH7 DNAI4 DNAJA3 DNAJB6 DNAJC28 DNAJC9 DNASE2 DNM1L DNM2 DNMT1 DNMT3A DPH2 DPH5 DPYSL2 DRAP1 DRC11 DRC8 DSG2 DTX3 DTYMK DUSP11 DUSP14 DUSP3 DUT DYM DYNC2H1 DYNLL1 DYNLT3 DYRK1B DYSF DZIP1 DZIP3 E2F4 EBNA1BP2 EBP ECD ECH1 ECHDC1 ECHS1 ECM1 ECPAS ECSIT EDF1 EDN1 EEF1A1 EEF1B2 EFCAB14 EFNB1 EFR3B EIF1 EIF2S2 EIF3D EIF3E EIF3I EIF3J EIF4A3 EIF4B EIF4EBP1 EIF5 EIF5A2 ELAC2 ELAVL1 ELAVL4 ELK1 ELK3 ELOC ELOVL1 ELP1 ELP4 EML3 EML4 EN1 ENO1 ENOPH1 ENTPD1 ENTREP1 ENTREP3 EPB41L2 EPB41L5 EPHB1 EPN2 EPRS1 EPS8 ERC1 ERC2 ERCC5 ERICH1 ERN1 ERO1A ERP29 ESPL1 ESR2 ESRRG ETFB ETS1 ETV6 EVL EXOC5 EXOSC4 EXT1 EYA3 EZH2 F12 F8 FABP5 FABP7 FADS1 FAM110B FAM131A FAM20B FAM216A FAM222B FAM3A FAM50A FAM53B FAS FASN FASTK FASTKD5 FAT1 FBL FBLN5 FBN2 FBXL14 FBXO21 FBXO7 FCGR2B FCGRT FCRL2 FDFT1 FERRY3 FEZ2 FEZF2 FGF12 FGF9 FGFR2 FHL2 FIBP FIS1 FJX1 FKBP1A FKBP3 FKBP4 FKBP9 FLNA FLOT1 FLT3LG FMO1 FOLR2 FOLR3 FOSL2 FOXD2 FOXJ2 FOXK2 FOXM1 FOXN1 FOXN3 FOXO3 FPR3 FRAT1 FRMPD1 FRS2 FRYL FTSJ3 FUBP1 FUT1 FUT3 FUT6 FXN FXYD7 G3BP1 G3BP2 GAB1 GABARAPL2 GABPB1 GABRA4 GADD45A GALE GALNT12 GAN GAR1 GBP1 GBX2 GCH1 GCKR GDAP1L1 GDF15 GFI1 GFPT1 GFRA2 GGCX GIT2 GJA1 GJA5 GLDC GLO1 GLOD4 GLRB GLRX GLT8D2 GLTP GMCL1 GMIP GMNN GNAI2 GNAI3 GNAS GNB1L GNB2 GNB5 GNG12 GNLY GOLT1B GON4L GPAA1 GPALPP1 GPR132 GPR143 GPR157 GPRIN2 GPSM2 GRB14 GRB7 GRK3 GRK5 GRN GRWD1 GSK3B GSTA1 GSTM3 GTF2A2 GTF2E2 GTF2H5 GTF3C5 GTPBP8 GTSE1 H2AC13 H2AJ H2BC12 H2BC21 H6PD HACD3 HADH HAGH HAPLN2 HARS2 HAT1 HDAC1 HDAC2 HDAC6 HDGF HEATR1 HEMK1 HGH1 HIC1 HIF1A HIF3A HIGD2A HIKESHI HJURP HK1 HLA-DQB1 HLTF HMG20B HMGA1 HMGB2 HMGCR HMGCS1 HMGN4 HMMR HNRNPDL HNRNPF HOXA10 HPCAL4 HPS6 HPSE2 HS6ST1 HSD17B10 HSD17B6 HSP90AA1 HSPA4 HSPA8 HSPA9 HSPB3 HSPD1 HSPG2 HTATSF1 HUS1 HYAL1 HYOU1 IARS2 ICAM5 ICE2 ICMT IDH1 IDI1 IDO1 IDS IER3 IFITM2 IFNAR1 IFRD2 IFT52 IFT74 IGF1R IGF2R IGSF6 IKBKE IKZF2 IKZF3 IL10RA IL17RC IL18R1 IL24 IL36R IL36RN ILK IMP3 IMP4 IMPA2 IMPDH2 INA INAVA INHBB INPP1 INSIG1 INTS12 INTS15 IPO13 IPO9 IQCB1 IQGAP1 IRAK1 IRX4 ISG20 ITFG1 ITGA7 ITGA9 ITGAE ITGB1 ITGB1BP1 ITGB5 ITGB7 ITM2B ITM2C ITPA ITPR3 JADE2 JCHAIN JHY JMJD6 JUP KALRN KANK2 KANSL1L KARS1 KAT6A KATNBL1 KAZALD1 KCNA5 KCNC4 KCNIP2 KCNJ4 KCNJ8 KCNK10 KCNMA1 KCNMB3 KDELR2 KDM4B KDM5A KDM6B KEAP1 KHDC4 KHDRBS1 KIAA0319 KIF11 KIF14 KIF15 KIF16B KIF20A KIF23 KIF3C KIF4A KIF5C KITLG KLF13 KLF3 KLHDC4 KLHL27 KLK1 KLK7 KMT2B KPNB1 KRI1 KRIT1 KRT18 KRT31 KRT6B KRT7 KTN1 L3MBTL1 LAD1 LAGE3 LAMC1 LANCL1 LAP3 LARP6 LASP1 LAX1 LBR LCMT2 LDAH LDB1 LDHB LDLRAD4 LEP LETM1 LGALS1 LGMN LIG1 LILRB2 LIMD2 LIMK1 LIN7C LIPA LMO1 LNPEP LPGAT1 LRIG2 LRP10 LRP2 LRPAP1 LRRC41 LRRC59 LRRFIP2 LSM1 LSM14A LSM2 LSM4 LSM5 LSM7 LSP1 LUC7L3 LY6G6C LYPLA1 LYRM4 LZTR1 MACF1 MAEA MAG MAGED1 MAGEL2 MAK16 MAML1 MAN1A2 MAN2A1 MAOA MAP1B MAP2K3 MAP2K4 MAP3K13 MAP3K4 MAP3K7 MAP4K1 MAP4K3 MAP7D3 MAPK1IP1L MAPK6 MAPK8IP2 MAPRE3 MARCKSL1 MAST1 MAST2 MAU2 MBNL1 MBOAT2 MBOAT7 MBTPS1 MCF2 MCM10 MCM2 MCM3 MCM5 MCM6 MCM7 MCPH1 MCUR1 MDFIC MDH2 MDN1 ME2 MECP2 MED23 MED24 MED25 MED4 MELK MEST METAP1 METTL13 MFHAS1 MFN2 MGAT3 MIEF1 MIER2 MIF MIS18A MKNK1 MKRN2 MKS1 MLEC MLLT10 MLX MLXIP MMP2 MMP28 MNDA MOAP1 MOCS1 MOGS MORF4L2 MPC1 MPZL1 MRFAP1L1 MRPL11 MRPL12 MRPL13 MRPL18 MRPL19 MRPL3 MRPL33 MRPL39 MRPL42 MRPL57 MRPL9 MRPS11 MRPS12 MRPS16 MRPS2 MRPS30 MRPS33 MRPS34 MRPS35 MRPS7 MRTFA MSL1 MSL3 MSMO1 MSR1 MTAP MTCH2 MTCL2 MTERF1 MTERF3 MTFR1 MTG1 MTHFD2 MTIF2 MTMR1 MYC MYCBP MYL12A MYL4 MYL6 MYO10 MYO1D NAA16 NAA50 NAE1 NALF1 NAP1L1 NAP1L4 NAT10 NBPF10 NBR1 NCBP1 NCKAP1 NCOA3 NDP NDRG4 NDUFA3 NEB NEFM NEK2 NELFA NELFCD NENF NET1 NFASC NFE2L2 NFKBIA NFKBIL1 NFU1 NHERF1 NHLRC2 NIBAN1 NID1 NID2 NINJ2 NIPA2 NIPSNAP1 NIT1 NKIRAS2 NLRP2 NME4 NMNAT2 NMRK1 NMT1 NNMT NNT NOL3 NOLC1 NOP14 NOP16 NOP56 NOSIP NOTCH1 NOX4 NPAT NPDC1 NPEPL1 NPM1 NPM3 NPRL3 NQO2 NR0B2 NR2C2 NR2F2 NRAS NRBF2 NRCAM NRDE2 NRGN NRIP1 NSA2 NSD2 NSD3 NSF NT5DC2 NTAN1 NTSR2 NUCB2 NUCKS1 NUDCD3 NUDT1 NUDT6 NUP205 NUP54 NUP62 NUP62CL NUP85 NUP88 NUP93 NUSAP1 NVL NXF3 NXPH4 NXT1 OARD1 ODC1 OGFRL1 OGG1 OGN OLA1 OPA3 OPLAH OPN3 OR10H3 ORC1 OSBPL10 OSBPL2 OSBPL8 OSBPL9 OXA1L OXLD1 OXSR1 P2RY14 P3H1 P3H3 P4HA2 PABPC4 PAF1 PAFAH1B1 PAFAH1B3 PAICS PAK4 PAK5 PAN2 PANK3 PAPSS2 PAQR4 PARL PARP1 PARP2 PARP3 PARPBP PASK PATZ1 PAXIP1 PCBD1 PCCB PCF11 PCGF2 PCLAF PCLO PCMT1 PCMTD2 PCNA PCSK1N PDE4A PDE6B PDHB PDHX PDIA5 PDK2 PDLIM2 PDLIM4 PDPR PDS5A PDSS1 PDXDC1 PDXK PDZD7 PEA15 PEG10 PEX10 PEX19 PEX5 PFKFB1 PFKFB2 PFKP PFN1 PGAM1 PGPEP1 PGRMC1 PHB1 PHC1 PHF10 PHGDH PHYH PHYHIP PI4K2A PIAS4 PIGA PIGC PIGG PIGQ PIGV PIK3CG PILRB PIN1 PIP4K2C PKD1 PKMYT1 PKNOX1 PKP2 PLA2G15 PLA2G4A PLAA PLAG1 PLCG2 PLCH2 PLEKHA5 PLEKHF1 PLEKHM1 PLK1 PLOD1 PLOD3 PLSCR3 PLXNA1 PLXNB2 PMM1 PMM2 PMPCA PNKP PNP POGLUT1 POLD2 POLD4 POLDIP2 POLE2 POLE3 POLM POLR1C POLR2D POLR2I POLR2L POLRMT POP4 POP5 POU6F1 PPA1 PPA2 PPIA PPIC PPIE PPIH PPIL2 PPP1CA PPP1R12B PPP1R3A PPP2CB PPP2R2A PPP2R5A PPP2R5D PPP2R5E PPP3CB PPP4R1 PPP6R3 PPRC1 PPWD1 PRDM13 PRDM2 PRDX1 PRDX4 PRELID3A PREPL PRIM1 PRKACA PRKAG2 PRKG1 PRMT5 PRPF18 PRPF39 PRPF4 PRPS1 PRR14 PRR36 PRR7 PRRG4 PRUNE1 PRUNE2 PSD PSEN1 PSIP1 PSMA3 PSMA7 PSMB1 PSMB3 PSMB4 PSMB5 PSMB9 PSMD10 PSMD13 PSMD14 PSMD4 PSMD8 PSMD9 PSME1 PSME2 PSME3 PSME4 PSMF1 PSMG1 PSTPIP1 PSTPIP2 PTBP2 PTGER3 PTGES2 PTGS1 PTK2 PTPN1 PTPN12 PTPN2 PTPN4 PTPRE PTPRF PTPRK PTTG1 PUF60 PWP1 PWP2 PXDC1 PXDN PXMP2 PYCR1 PYCR3 PYGL PYGM QTRT1 R3HDM1 R3HDM2 R3HDM4 RAB11B RAB1A RAB1B RAB27B RAB33B RAB4B RAB5A RAB6B RAB8A RABAC1 RABEPK RACGAP1 RAD51 RAE1 RAI14 RALB RALGPS2 RALY RAN RANBP1 RANBP10 RAPSN RASSF8 RB1 RBBP4 RBCK1 RBM14 RBM15 RBM15B RBM3 RBM34 RBM41 RBM4B RBM8A RBMS3 RBP1 RCAN1 RCBTB1 RCN2 REEP2 RERGL RETREG3 RFC2 RFC3 RGCC RGS16 RHBDL1 RHEB RHOA RHOG RIC3 RIMBP2 RIOX2 RLN2 RNASE1 RNASEH2A RND3 RNF115 RNF167 RNF220 RNF31 RNH1 RNPEP RNPS1 ROBO1 ROCK2 ROR1 RPA1 RPA2 RPA3 RPAP2 RPIA RPL13 RPL15 RPL23A RPL26L1 RPL30 RPL35A RPN1 RPP30 RPP40 RPS13 RPS27A RPS4X RPS4Y1 RPS6 RPS6KA2 RPS6KA3 RPS6KA6 RPS8 RPSA RRAGA RRAGC RRAS RRM1 RRP15 RRP1B RRP8 RSAD1 RSBN1 RSRC2 RSU1 RTCA RTN2 RUVBL1 RXYLT1 RYBP S100A10 S100A11 S100A13 S100A14 S100A6 S1PR1 SACM1L SACS SALL2 SAV1 SAYSD1 SBSPON SCAF8 SCAMP2 SCAND1 SCAPER SCARB1 SCARF1 SCG2 SCGB1D2 SCGN SCN1B SCN4A SCN7A SCNN1D SCO2 SCP2 SCRN1 SDC1 SDHA SDHB SDS SEC11A SEC23IP SEC24D SELENBP1 SELENOT SELPLG SEMA4C SERBP1 SERP1 SERTAD2 SFN SGCA SGCD SGF29 SGK1 SGK2 SGTA SH3BGR SH3BGRL3 SH3GLB2 SH3PXD2A SHARPIN SHB SHCBP1 SHMT2 SHOX2 SHQ1 SIAH1 SIAH2 SIGLEC8 SIGLEC9 SIGMAR1 SIKE1 SIN3B SIPA1 SIRT5 SIX1 SKIC2 SKIC8 SKP1 SKP2 SLC11A2 SLC12A6 SLC16A3 SLC16A4 SLC17A5 SLC22A17 SLC24A2 SLC25A1 SLC25A12 SLC25A13 SLC25A16 SLC25A20 SLC25A23 SLC25A4 SLC25A6 SLC27A6 SLC28A3 SLC29A2 SLC2A3 SLC2A5 SLC2A6 SLC30A9 SLC35B1 SLC35E2B SLC35F2 SLC37A4 SLC38A1 SLC38A10 SLC38A7 SLC43A3 SLC4A3 SLC52A1 SLC67A1 SLC6A11 SLC6A8 SLC8A1 SLC9A2 SLC9A7 SLCO1C1 SLCO2A1 SLFN12 SLIRP SLPI SMAD6 SMARCA4 SMARCA5 SMARCD1 SMARCD2 SMARCE1 SMC4 SMCHD1 SMG6 SMIM7 SMNDC1 SMS SNAI2 SNAPC1 SNAPC5 SNCAIP SNF8 SNRNP25 SNRPA SNRPD1 SNRPD2 SNRPE SNRPF SNRPG SNRPN SNX13 SNX17 SNX3 SNX6 SNX7 SOAT1 SORBS3 SORD SOS1 SOS2 SOX18 SP3 SPAG7 SPATA2 SPATA20 SPCS1 SPHK2 SPI1 SPINT1 SPOCK3 SPON2 SPR SPRY4 SPSB1 SPTLC2 SQSTM1 SRI SRM SRPK3 SRPRB SRSF3 SRSF7 SSBP1 SSNA1 SSPN SSR1 SSR2 SSR3 SSR4 ST18 ST7 STAB1 STAMBP STAP1 STARD5 STK16 STK25 STK3 STMN1 STOML2 STON1 STS STUB1 STX10 STX4 STX6 STXBP3 SULF1 SUPT16H SUPV3L1 SUSD4 SUSD5 SUSD6 SUZ12 SV2B SWAP70 SYN1 SYNGR1 SYNJ2BP SYNPO SYPL1 SYT5 TACC1 TAF1 TAF10 TAF1A TAF5 TAGLN TANC2 TARBP1 TARS1 TBC1D16 TBC1D4 TBC1D5 TBCB TBK1 TBKBP1 TBL1XR1 TBP TBX5 TBX6 TBXAS1 TCAF1 TCEA2 TCEAL4 TCERG1 TCF7L1 TCP11L1 TCTA TEAD3 TEFM TELO2 TENT4A TEP1 TERF2IP TES TESK1 TEX261 TFAP2A TFAP2C TFDP1 TFE3 TGFBRAP1 TGS1 THAP11 THAP7 THEM6 TIA1 TIMM17A TIMM44 TIMM8B TIMM9 TIMP1 TINAGL1 TINF2 TIPARP TIPIN TKT TLCD3A TLE1 TM6SF1 TM9SF2 TM9SF3 TMCO1 TMED1 TMED10 TMEM109 TMEM11 TMEM147 TMEM158 TMEM161A TMEM164 TMEM184B TMEM204 TMEM222 TMEM35A TMEM39B TMEM50A TMEM59L TMEM97 TMX1 TNFAIP2 TNFRSF10B TNFRSF21 TNFRSF9 TNFSF12 TNFSF9 TNIP1 TNKS TNS3 TNS4 TOM1 TOMM34 TOMM70 TOP2A TOX TP53 TP53AIP1 TP53BP1 TP73 TPGS2 TPI1 TPM1 TPRKB TPX2 TRAK2 TRAM2 TRAP1 TRAPPC12 TRAPPC2L TRAPPC3 TRAPPC4 TRAPPC9 TREM2 TREX2 TRIAP1 TRIB3 TRIM21 TRIM23 TRIM25 TRIM26 TRIM28 TRIM3 TRIM46 TRIM5 TRIM68 TRIM9 TRIP10 TRIP11 TRMT2B TRRAP TSC1 TSGA10 TSHZ2 TSNAX TSPAN3 TSPAN4 TSPAN5 TSPAN6 TSPYL1 TSPYL4 TST TTC1 TTK TUBA1A TUBB TUBB6 TUFM TUT7 TWF2 TXLNA TXN TXNDC9 TXNRD1 TYMP TYMS U2AF2 UAP1 UBA52 UBAP2L UBE2A UBE2C UBE2E1 UBE2G1 UBE2L3 UBE2M UBE2N UBE2S UBE3C UBL4A UBOX5 UFM1 UGDH UMPS UNC119 UNC93A UPF3B UQCR10 UQCRC1 UQCRC2 UQCRFS1 USO1 USP1 USP15 USP2 USP22 USP24 USP25 USP27X USP48 USP7 USP8 UTP20 UTP6 VAPB VAT1 VBP1 VCPIP1 VDAC1 VDAC2 VEGFA VGLL4 VIM VIPAS39 VPS28 VPS35 VPS45 VPS4A VPS53 VPS9D1 VRK1 VTI1B WARS1 WASHC4 WASHC5 WBP4 WDR46 WDR82 WDR91 WDTC1 WHRN WIPF2 WNT5B WWC3 XCL1 XPC XRCC5 YARS1 YBX3 YEATS2 YKT6 YLPM1 YME1L1 YTHDF2 YWHAB YWHAH ZC3H12A ZDHHC13 ZDHHC6 ZER1 ZFP2 ZFP36 ZFP36L1 ZFP69B ZFR2 ZFYVE26 ZKSCAN8 ZMAT5 ZMIZ1 ZMYM3 ZMYM4 ZNF106 ZNF112 ZNF117 ZNF132 ZNF136 ZNF174 ZNF215 ZNF219 ZNF222 ZNF235 ZNF250 ZNF264 ZNF276 ZNF282 ZNF335 ZNF337 ZNF384 ZNF395 ZNF408 ZNF430 ZNF44 ZNF451 ZNF510 ZNF580 ZNF614 ZNF654 ZNF671 ZNF710 ZNF711 ZNF74 ZNF768 ZNF839 ZNF84 ZRSR2 ZSCAN16 ZSCAN5A ZWINT ZXDC
